Paper: PMC11267505
Source: Rummagene, which extracts columns of genes from supplementary tables. Genes are given as human symbols even where the study used another organism, and not in the table's order.

Column: DataSheet11.docx-2-Gene_symbol
Genes (27): GNG11, GNLY, CCL4, CCL4L2, FGFBP2, CX3CL1, CX3CR1, PLA1A, KLRF1, APOL1, WARS1, IL15, PECAM1, CXCL11, CHN1, ADGRL4, TM4SF18, IDO1, GJD3, LILRA1, SQLE, GBP4, APOL3, CXCL10, PRF1, GBP1, CLEC1A

Column: DataSheet11.docx-3-Gene_symbol
Genes (27): ARHGEF6, CYLD, MSL3, STK17A, STAMBPL1, RCSD1, MYOZ1, TNNC1, LPXN, CD8A, STAC3, CD72, CD28, ANKRD23, LAG3, TCAP, WIPF1, ARPC2, RGS10, CRLF3, FNBP1, STK4, ST3GAL5, CLEC2D, BANK1, TRAF5, NELL2
